Paper: PMC11922291
Gene lists read by software from the paper's tables and supplementary files (Rummagene). Names were converted to human gene symbols, whatever the organism studied; row order is not kept.

Column: pone.0318834.s001.xlsx-Poly-A-HGNC_symbol; pone.0318834.s006.xlsx-Poly-A-HGNC_symbol
Genes (79): ABCC3 ABCC4 ACSBG1 ANKRD26 AXIN2 AZU1 B3GNT4 BCL2 BEND2 COL6A2 CXCL5 CXorf38 DACT1 DBI DDX3X DDX3Y DEFA3 DGKK DNAH8 EFHC2 EIF1AX EIF1AY EIF2S3 ENDOD1 ERCC6L FAM13A GIPC3 HPCAL4 ICOS IFT81 INTS1 KDM5C KDM5D KDM6A LPL MAP7D2 MCOLN3 MEGF6 MICU3 MPO MRC1 MSLN NCS1 NLGN4Y PDP2 PIM2 PKN3 PLCL1 POLR2L PPARG PRKX PUDP RASGEF1A RBM20 RCAN3 RECQL4 REG4 RGCC RPS4X RPS4Y1 RPS4Y2 RTKN2 SEPTIN6 SERPINE2 SLC25A34 SMC1A TDRD12 TLCD4 TMSB4Y TPM4 TRIM7 TSPAN18 TXLNG USP9Y UTY UXS1 ZFX ZFY ZRSR2

Column: pone.0318834.s001.xlsx-Ribo-Zero-HGNC_symbol; pone.0318834.s006.xlsx-Ribo-Zero-HGNC_symbol
Genes (42): B4GALNT4 CACHD1 CD99 CDK2AP1 CMTM5 DACT1 DDX3Y DENND2C EIF1AX EIF1AY EIF2S3 ERCC6L F13A1 GNG11 HEPH ICOS KDM5C KDM5D KDM6A KIR3DL2 MAP7D2 NLGN4Y OTUD7A PIGO PLEKHA6 PRKX PUDP RPS4X RPS4Y1 RYR3 SELP SETBP1 SMC1A SVIP TMSB4Y TXLNG USP9Y UTY ZFP36L2 ZFX ZFY ZNF229
